Gene lists read by software from the paper's tables and supplementary files (Rummagene). Names were converted to human gene symbols, whatever the organism studied; row order is not kept.

Genes (98): ACACA, AKT1, AKT2, AKT3, AR, ARID1A, ASNS, ATM, BAK1, BAX, BCL2, BCL2L1, BCL2L11, BECN1, BID, BRAF, CASP7, CAV1, CCNB1, CCND1, CCNE1, CDH1, CDH2, CDH3, CDK1, CDKN1B, CHEK1, CHEK2, CLDN7, COL6A1, CTNNA1, CTNNB1, DVL3, EEF2, EEF2K, EGFR, EIF4E, EIF4EBP1, ERBB2, ERBB3, ERRFI1, ESR1, FN1, FOXO3, GAB2, GATA3, GSK3A, GSK3B, HSPA1A, IGFBP2, INPP4B, IRS1, ITGA2, KDR, KIT, LCK, MAP2K1, MAPK1, MAPK14, MAPK9, MRE11, MTOR, MYC, NF2, NOTCH1, PARK7, PCNA, PDCD4, PECAM1, PGR, PIK3CA, PRDX1, PRKAA1, PRKCA, PTEN, PXN, RAD50, RAF1, RPS6, RPS6KB1, SERPINE1, SMAD1, SMAD3, SMAD4, SRC, STAT5A, STMN1, SYK, TGM2, TP53, TP53BP1, TSC2, XBP1, XK, XRCC1, XRCC5, YBX1, YWHAE
Column: MOL2-11-167-s006.xlsx-protein-Supplementary_Table_3_Proteins_differentially_expressed_between_tumors_with_FAM83_mutation_and_those_without_any_FAM83_alteration
Caption: Table S3. Proteins differentially expressed between tumors with FAM83 mutation and those without any FAM83 alteration  Click here for additional data file

Genes (43): AKT1S1, AR, ASNS, BCL2, CASP7, CAV1, CCNB1, CCNE1, CDH1, CDH3, CDK1, CDKN1B, CHEK1, CHEK2, COL6A1, EEF2, EEF2K, EGFR, EIF4EBP1, ESR1, GATA3, GSK3A, GSK3B, INPP4B, MAPK14, MAPK9, MYC, NOTCH1, PARK7, PCNA, PGR, PRKAA1, PRKCA, RAD50, RPS6, SERPINE1, SMAD3, SRC, SYK, TGM2, TP53, TP53BP1, XK
Column: MOL2-11-167-s007.xlsx-Mao_Table_S4_txt-Unnamed_3; MOL2-11-167-s007.xlsx-Mao_Table_S4_txt-Unnamed_4
Caption: Table S4. Gene Ontology analysis of proteins differentially expressed between tumors with FAM83 mutation and those without any FAM83 alteration  Click here for additional data file

Genes (8): SACK1A, SACK1B, SACK1C, SACK1D, SACK1E, SACK1F, SACK1G, SACK1H
Column: MOL2-11-167-s004.xlsx-Sheet1-Unnamed_1
Caption: Table S1. FAM83 family gene Ttranscript level differences between tumor and normal tissues  Click here for additional data file

Paper: PMC5527452
